Gene lists read by software from the paper's tables and supplementary files (Rummagene). Names were converted to human gene symbols, whatever the organism studied; row order is not kept.

Genes (6): CSF2, IL10, IL2, IL4, IL5, IL6
Column: v1.xml-Table_1-Unnamed_0

Paper: PMC3261360
